Gene lists read by software from the paper's tables and supplementary files (Rummagene). Names were converted to human gene symbols, whatever the organism studied; row order is not kept.

Genes (767): KDM1B, NCOA3, DENND1A, LIMCH1, PFKFB3, KLC3, SCAF11, FXR2, ATF2, FERMT2, RPP25L, ATXN2L, MYH10, PKN2, PRKCD, ATAD2B, ZKSCAN8, CKB, MPRIP, ARHGAP11A, AKTIP, MPZL1, DLG1, ZC3H13, MKI67, TELO2, UMPS, MMP15, PGK1, SF3B1, HLCS, MIEF1, DTNB, C2CD2L, TKT, USP24, MSH6, EIF3J, AMPD2, MCMBP, STUB1, SON, STRN3, DIAPH3, MECP2, PACC1, YTHDC2, MAP2K2, FGD4, NUP153, NIBAN2, PLAGL1, HSF1, CRTC3, PKP3, RRAS2, LRBA, PHF6, WIZ, KLF3, INO80E, RIF1, PIGA, GTF3C4, IQSEC1, MACF1, ABLIM1, ERCC5, NECTIN1, MTFR1, FAF1, EXOC2, NKTR, LARP1, FAM114A2, CCNYL1, RBM20, RAB11FIP1, GON4L, CHAMP1, CCDC86, POC1B, SSB, CDCA8, TSC1, NUP35, SLC38A3, PLD2, REPS1, CDK1, ADAT3, RGL2, RALBP1, NFRKB, SH3BP5L, TBC1D1, E2F8, ITSN1, MYO18A, GIT1, RPS3, RPRD2, ANLN, SASH1, PHC2, RBM3, ARHGAP4, CLASP2, MYO5A, BRD2, FYCO1, AJUBA, MCOLN2, SLC43A3, DPF2, MED13, TERF2IP, NFATC2IP, TBC1D25, BEGAIN, PARG, SMG6, ARHGEF35, SMAD3, RBM15B, NOTCH2, WIPF3, LDLRAP1, LMNB1, NEDD4, DGCR8, SIPA1, MAP7D3, ZNF395, FARP2, EZR, TP53BP1, ISL1, C12orf43, PROSER2, NCAPH, GPSM1, IARS1, GTF3C3, AKAP11, LARP4B, N4BP1, CEP350, DMXL1, ARHGAP32, NFIA, ANKRD13D, MCM4, WARS1, EIF4G1, PLEKHO2, ITGA5, FAM117A, VCP, ARHGEF16, CCAR2, CLASP1, MAP1S, CDK12, LRRFIP1, HMGA1, SUGT1, SND1, DDX42, JUP, BMS1, CDK18, SCAF8, POLE4, NFIC, LSG1, USP42, RPL31, PGM3, AKT2, SHROOM2, SERBP1, FIP1L1, MATR3, GBF1, AHCTF1, PPP1R10, FRYL, PAK2, ANKRD40, AFF4, ARMC1, RAI14, FOXO3, NCOR2, MAP1A, HSPA4, WDR77, INPPL1, MAPK1, TANK, RETREG3, ADD3, WDR62, RC3H2, TAF6L, DAXX, ANAPC4, MAP3K6, CLTC, MEAF6, BOLA1, LRCH1, ZNF318, C2CD5, SNX2, CFL1, CEBPB, CDYL, TUBA1B, XRCC1, NFIL3, TMX2, MTFR1L, RFFL, UTP3, RPA1, KIF21A, TNRC6C, YEATS2, SCAF4, KANSL2, TRAPPC8, ADD1, MAPT, VPS52, HNRNPA2B1, GPRC5C, NPM1, VPS50, SCAF1, SCRIB, FASN, SDE2, MAP4K4, SP4, PURA, THAP7, CEP152, TJP1, INTS1, CBX8, ANAPC1, HDGF, JCAD, LIN37, PDXDC1, MELK, STAT1, IRF2BP1, ARHGAP35, NAV1, NUCKS1, MTCL1, DSTN, TMF1, CCNL1, WRAP53, OSBPL5, MIA2, PARVA, RBM15, SZRD1, OGFR, BCLAF1, SMARCA5, DUSP9, SYNRG, PLEKHG3, SUPT6H, ARFGEF2, TOMM22, GULP1, TJP2, KPNA2, GAPDH, MAP3K1, SRSF6, SEC31A, CARHSP1, TMCC1, SH2B1, ZDHHC5, PLEC, CCNE2, PKN3, OSBP, NOP58, LAS1L, DNAJC19, SUGP2, TMPO, TOP2B, ZC3H11A, MAP1B, ASAP1, CTNNB1, CEP55, SYTL4, SH2D4A, RB1, PI4K2A, PROM1, SMAP2, IRF2BPL, DENND4A, SLC43A2, ATP2B4, SPINDOC, PROSER1, NRBP1, RNF2, RCOR2, TPPP, BAD, PUM1, RGPD5, MED14, KIF22, MCM3AP, ACIN1, CEP43, CNOT12, MCM7, CLASRP, HOMEZ, TPR, EPHB2, ANO8, PCM1, WBP11, PTPN14, LAD1, TOPORS, KANK2, RBM14, PCBP1, SAFB, MED24, SEC23IP, PABPN1, PCNX3, MSX1, GTF2F1, PALM2AKAP2, UTP20, PCBP2, EIF2A, RSF1, PCIF1, MSX2, TBC1D9B, SKP2, ATXN2, ZC3HC1, STAU1, RANBP2, PAFAH1B2, KIAA1143, MEPCE, FAM120A, MTUS1, TRIP10, RRP1B, FAM114A1, MORC2, SEPTIN7, USP7, MED12, MYLK, MCM2, WNK1, MAF1, EIF3C, PHLDB2, XRCC6, PDE5A, SNRPF, RBM12, CCNY, BCL9, LRFN4, OFD1, POLR1F, AKAP1, ELF4, SLC39A10, TRIM28, TFAP4, NCKIPSD, TGIF2, STMN1, NAB2, FCHO2, PTK2, MTMR3, PXN, GPATCH2L, ZNF362, NTSR1, OSBPL11, ERRFI1, TACC2, SLC20A2, PSD3, SF3A1, NAGK, INTS10, XPO4, LRRC47, TFIP11, GORASP2, ATP6V0A2, QSOX2, EHBP1L1, PLIN3, EPB41L1, PRRC2B, PRP4K, FKBP15, ARHGEF40, CTTN, ANKS1A, FOXK1, RANGAP1, CHD7, TOP2A, CLCN7, SLC35F2, RRAGC, TBC1D5, DDX54, ASPM, MLXIPL, PPHLN1, AHNAK, RGS12, HCFC1, BEND3, DBN1, FZD6, HECTD1, DDX46, EIF4ENIF1, DOT1L, PRIM2, RPRD1B, ZNF106, HOOK1, BCL7C, EMSY, DCP1A, GATAD2B, HSPB1, KIAA0930, LEMD2, CNOT2, SIRT1, LIMA1, MGA, RING1, POGZ, ATP13A3, MREG, GTF3C1, PTPN2, GARRE1, DENND4C, ACOT11, RCOR1, LRFN1, CHAF1B, ZNF148, SIN3A, ERCC6L, ZNHIT6, SCML2, LRRFIP2, RALGAPA2, ZBTB46, PRC1, TNRC6B, MAP3K11, TNS3, ARHGEF17, YAP1, EIF4B, C1orf35, MAP7, TJAP1, CDCA2, NCBP1, RIPOR1, OCLN, UBL7, FYRD1, RAD51AP1, KIAA0319L, ZRANB2, HSPA8, DOCK7, PKD2, PDCD4, PHLDB1, CSTF3, FAM133B, MTMR2, SUPT7L, SRRM2, KIAA1671, RNF113A, RBM39, RBBP7, INCENP, TFDP1, NOS1AP, NTHL1, NOPCHAP1, TCF20, HDAC2, AFAP1, PRRC2A, PLEKHA4, ATP2B1, VPS13B, PLIN5, IRS2, ZC3H18, TRIM56, SPIRE1, DCAF10, HNRNPA1, FRMD6, TPD52, SRF, ZBTB17, TP53BP2, MNAT1, TFG, ABCF1, ATF7IP, EHMT2, MINK1, NOP56, FAM193A, SP3, RABEP1, SACK1H, GAS2L1, EIF5B, RGL3, CEPT1, CIZ1, PARD3, WAPL, PNKP, ADAM17, DCAF15, AKAP13, XRCC4, MPHOSPH10, NME1, GPHN, FARP1, MAP2K1, DNMBP, PARN, TAOK1, CFDP1, PLCB3, PDLIM5, HNRNPUL1, RIN1, PHACTR4, VIRMA, NEK1, PRR12, HERC2, HLA-A, SRP72, DMAP1, EGFR, OSBPL8, ASXL2, GEMIN5, SPTAN1, USP13, LARP6, CERT1, CANX, PTPN1, PPP1R18, KDM1A, COASY, HSPD1, NEDD1, ARHGAP12, RAD9A, CCT2, CFL2, GTSE1, GIGYF2, TBC1D15, EFR3A, MCM10, IGF2R, SH2D3A, LIG1, JPH1, NCKAP5L, RBM12B, AFDN, MAP4, CIT, NOLC1, ZNF136, DLGAP4, DNPH1, RNF20, CDK11B, CC2D1A, MDC1, ZNF609, MCM3, SHROOM3, SLC16A3, SAMHD1, POLA2, TPD52L2, NHS, SHANK2, RPS6KC1, SRRM1, ARFGAP1, CUL4B, NHSL3, MAP7D1, LSR, RBMX, CHD4, CARMIL1, UBE2O, EMD, SLF1, NUMA1, TNIP2, BCR, CDK7, GTPBP1, TCOF1, PHRF1, TATDN2, AKAP12, TAF9, SMPD4, PITPNM1, BCL2L12, ITPRID2, NUP98, SIPA1L3, TEX2, HNRNPM, PFKFB2, MAP3K21, DNTTIP2, USP1, PRKD2, DVL3, BUD13, PPIL4, INTS9, MAP4K2, RPUSD2, PKM, LARP1B, ARID2, SLC35B2, PPP6R3, SIPA1L1, ZZEF1, RBM6, FBXO42, JADE3, RET, CSRP1, LRWD1, NDRG1, TOP1, PODXL, HACD3, BCL9L, DIS3L2, SPAG9, IQSEC2, SUPT20H, FOXK2, PER1, KDM3B, AKIRIN2, SETX, SUGP1, CDS2, TMEM131, NES, HIRIP3, ARID1A, NOL9, PUF60, RPAIN, MED1, WDHD1, CPSF6, CLK3, ARHGAP23, RBAK, ARL3, LIN52, DNAJC5, NBEAL2, PABIR1, ANKRD11, TNS2, RPRD1A, BRD4, ESF1, GOLGA3, COIL, ILF3, ZMYM1, UBTF, ANKLE2, LLGL2, EDC4, HSP90AB1, NEMF, THRAP3, HIRA, RBBP6, TAB2, TRIP11, CCDC18, SYMPK, C6orf132, KAT8, NGFR, G3BP1, KLHL25, PNN, SDCBP, MTBP, SPEN, PHF8, RAD21, YY1, DNAJC9, HIP1R, EHBP1
Column: mmc4.xlsx-3_Fig_4C_and_4D-Gene_names
Caption: Supplemental Table S4

Genes (418): RSF1, YY1, SHANK2, ARHGAP12, FAM120A, ATP2B4, PKP3, XRCC1, HNRNPA1, RPRD1B, G3BP1, NUP35, MCM3, CFDP1, DCAF10, CCNY, BMS1, AKAP11, GPHN, TEX2, IARS1, MED12, TPD52L2, BCR, LSR, CDK12, NCBP1, MDC1, PPHLN1, SUPT7L, MGA, AFF4, NAB2, C1orf35, RNF2, HCFC1, PHLDB1, GTF2F1, TPPP, TRIP11, RBBP6, LEMD2, CCAR2, ATAD2B, IRF2BPL, MORC2, EHBP1L1, AFAP1, ANKRD13D, LIN52, ASPM, SDE2, SUGP1, HDGF, NOP58, POLA2, KDM1A, EGFR, LSG1, DIAPH3, SMPD4, TRIM56, SPEN, MED13, EMSY, ASXL2, MAP3K11, SUPT20H, MKI67, UBE2O, PRRC2A, NUMA1, MAP4K2, RPS3, RGL2, RBM12B, JPH1, TCF20, MINK1, CCDC86, EIF5B, PDCD4, MAP1B, MPRIP, PCBP2, LIG1, PNKP, RBM14, CANX, SRF, EIF3C, ACOT11, NHSL3, DVL3, SLC38A3, EMD, GBF1, IQSEC1, ARFGAP1, AHNAK, PACC1, PPIL4, OFD1, TNS3, DLGAP4, PITPNM1, NUP153, RPRD2, E2F8, SLC43A2, FARP2, STMN1, ARHGAP35, FAM117A, TCOF1, EIF3J, SAFB, MTMR2, PODXL, EPHB2, CEP43, YAP1, RRAGC, CDCA2, GTPBP1, PCM1, MCM3AP, BAD, INTS1, KIAA1143, KLC3, CFL1, GATAD2B, CARHSP1, LRCH1, TNRC6B, RANBP2, RGPD5, FBXO42, TJAP1, PLCB3, SRRM2, OSBPL8, UTP20, KIAA0930, EXOC2, SERBP1, RPP25L, DTNB, CCT2, ADAM17, ZDHHC5, SP3, SND1, DNAJC5, SYTL4, CHAMP1, BCL7C, CLASP1, CKB, CIT, ATXN2, ADD3, CUL4B, LARP4B, LIN54, WIZ, NUP98, HIRIP3, RPA1, RALBP1, DBN1, PPP1R10, NEK1, ABCF1, PARVA, ACIN1, ARHGAP32, HSF1, SRRM1, RBM15, BCL9L, NEDD4, LARP1B, FGD4, INTS10, GIGYF2, MECP2, FOXK2, KAT8, CFL2, MCMBP, PURA, DLG1, PHF8, THRAP3, SH2B1, PHACTR4, PDLIM5, NGFR, STAT1, TACC2, TJP1, FAM133B, KIAA1671, NOLC1, MYH10, MCM10, STRN3, CCNL1, MAPT, CDK1, LAD1, TP53BP1, JCAD, MPZL1, SH3BP5L, UBL7, DGCR8, ERCC5, SLC35B2, MTCL1, MAPK1, PHRF1, SPAG9, SLC16A3, CRTC3, LARP1, RING1, PTPN2, ZBTB17, LMNB1, PER1, EHBP1, POLR1F, PHF6, PLEKHA4, PGK1, ZC3H11A, CCNYL1, FOXK1, CSTF3, HSP90AB1, MIEF1, PCNX3, LRRC47, HERC2, RC3H2, RPRD1A, NCOR2, NFIL3, MCM2, KPNA2, OSBP, SH2D4A, PLEC, ATP2B1, LRFN1, KANK2, WAPL, HMGA1, SMARCA5, PHLDB2, MPHOSPH10, SIPA1L1, BOLA1, AFDN, LAS1L, SKP2, DDX42, LRRFIP1, HSPA4, LIMCH1, TELO2, FIP1L1, RFFL, SPTAN1, PABIR1, HNRNPA2B1, CLCN7, PRKD2, DNAJC19, USP7, FAM114A1, RBM39, SCAF8, VIRMA, PKM, UBTF, HNRNPUL1, MCM4, DOCK7, SON, STAU1, TSC1, GORASP2, WDR62, ITPRID2, SRSF6, MATR3, RPAIN, GPSM1, ARMC1, SCRIB, DSTN, MAP3K6, CNOT12, SSB, CARMIL1, WRAP53, MSH6, EIF2A, FAM114A2, MMP15, DPF2, KDM1B, SEC23IP, DNMBP, ERCC6L, RBM12, VCP, MTFR1L, CLASRP, REPS1, NAV1, SIPA1, SCAF1, ERRFI1, TBC1D15, AKT2, LLGL2, MTUS1, PRP4K, ZBTB21, ATF7IP, RIF1, YEATS2, SUPT6H, WARS1, UTP3, DCAF15, MYO5A, XPO4, MAP2K2, MSX1, SCML2, MAF1, FASN, LIMA1, PLAGL1, PARG, OCLN, N4BP1, ZC3HC1, GARRE1, SIN3A, NOL9, RB1, ILF3, SDCBP, EIF4G1, BCLAF1, RAD9A, SMAP2, TMPO, RNF113A, CDK11B, AKAP12, PUM1, ZC3H13, RBM6, NPM1, BRF2, MEPCE, CTNNB1, ASAP1, BUD13, NFATC2IP, ZNF609, NBEAL2, MAP7D1, SUGT1, TPD52, EPB41L1, COASY, RPL31, TOMM22, CPSF6, IGF2R, DNTTIP2, EDC4, DMAP1, LRRFIP2, PCBP1, CHD7, DENND4C, HDAC2, TBC1D25, NIBAN2, MIA2, CERT1, PLD2, DUSP9, PAK2, ARHGAP4, DAXX, TBC1D1, RRAS2, ZNF362, SPINDOC, DIS3L2, CEBPB, MELK, TOPORS, TKT, TUBA1B, GIT1, KIF21A
Column: mmc4.xlsx-4_Fig_4E-Gene_name
Caption: Supplemental Table S4

Genes (130): DBN1, NCKIPSD, SAMHD1, AHNAK, ZNHIT6, MDC1, FOXK1, CANX, LSR, KIAA0930, ATXN2L, SCAF8, RCOR2, EIF2A, RBM6, RBM15, LRRFIP1, DENND4C, NHSL3, SMPD4, AHCTF1, VIRMA, SRF, INTS10, SON, RPRD1A, PPHLN1, C12orf43, PNKP, OSBPL8, PCM1, GBF1, TP53BP1, SEPTIN2, SEC31A, RRAGC, CHAF1B, SEC23IP, PPP6R3, CC2D1A, HDAC2, RCOR1, RGPD5, MATR3, SRP72, RBBP6, TPD52, KAT8, IRF2BPL, TJP1, PRP4K, LRBA, RB1, DLGAP4, MAPK1, DIS3L2, WDHD1, PTPN1, MCM2, HCFC1, PGM3, BCL9, THRAP3, NFATC2IP, MTBP, MCM3AP, NUCKS1, CDK1, NIBAN2, KDM1A, ANKRD11, CSRP1, STUB1, TOPORS, RALBP1, PAK2, JPH1, ABCF1, ATP6V0A2, RRP1B, EIF3C, SZRD1, DDX54, RANBP2, KIAA1143, CERT1, XRCC6, SYNRG, TRIM28, CSTF3, CFL2, SP3, BCLAF1, SH2D3A, NECTIN1, TCOF1, CDK11B, TFIP11, SRRM2, FYCO1, FXR2, ABLIM1, CHAMP1, PPP1R18, TJAP1, HSPB1, DVL3, PHF6, HIRIP3, EDC4, ZRANB2, PARG, SCAF11, BCL9L, HSF1, LRRFIP2, PFKFB3, MAP1A, DNPH1, ARHGEF35, ZC3HC1, POGZ, STAU1, EIF5B, ARHGAP12, CEP43, PUM1, TOP1, FIP1L1, PTK2
Column: mmc4.xlsx-5_Fig_4F-Gene_names
Caption: Supplemental Table S4

Genes (2149): GAB2, PTK2, DCP1B, HNRNPUL2, TNK1, FMR1, TOP2A, PKP3, ZNF853, SRRT, ESCO2, SMAD3, RPL23A, LIG3, JOSD1, DUSP9, TJAP1, ZC3H4, CAMSAP3, EEF1D, RBM15B, PPP1R14B, MEX3D, TBC1D15, HUWE1, NAA30, NUP210, DDX3X, RPLP2, NOL8, RABGGTB, ESF1, TBC1D24, TMX2, LRRC47, IGF2R, SELENON, RNF20, UBR4, PARVA, PHF2, RPS9, TBC1D4, AFDN, RPS2, BAZ1B, NSFL1C, EDC3, DNAJC21, TFPT, CENPF, DPYSL3, ENTR1, TRMT10C, KLHL22, EXOSC9, KIF4A, NCOR2, VASH2, AKT1, PHLDA2, TBC1D2B, EIF3H, MEX3B, SLC7A5, DYNC1LI2, RBM7, NUDC, PPP1R10, RPS14, ALYREF, SUGP1, CYC1, PKNOX1, KIF23, ZNF768, DCAF15, WIZ, WRAP73, PPIP5K1, BET1L, KPNA2, APPL1, RBM20, KAT6A, UHRF1, TP53I11, CDC27, TCF12, TWF1, PPARG, SCFD1, TAB2, RBM14, CTNNB1, RAP1GAP, SSR1, ZKSCAN1, RPL12, SACK1B, ELL, GNL1, SPTBN1, RNF214, FBXL2, TTC4, ATF2, WDR44, USP42, KPNA3, SAFB, DYNC1H1, BICRA, INF2, PUM1, HEATR6, SRC, RPRD1A, FOXK2, PATL1, GPS1, STAT3, PPAN, NACA, METTL16, RANBP3, TLN1, DENR, RYBP, TMEM131, CPSF6, G3BP2, SRF, TBK1, RAB3IL1, HECTD1, NECTIN2, WDR77, WDR26, SSRP1, CCDC9, AMPD2, RNF113A, CAV1, PYCR2, ETV5, SPATS2, NRDC, RAI14, PRRC2C, POGZ, MAP3K2, PHC3, PDXDC1, ARHGEF1, PWP1, WAC, ZNF318, TOMM22, CAPN11, NUP214, BAZ1A, EPHB2, APEX2, KLC2, ZC3H14, ZC3HAV1, NCOR1, NCAPD3, ROCK1, DDOST, CDK18, DARS1, ADD1, RALBP1, SEC31A, SERBP1, CCDC86, RABGAP1, ANXA1, GRB7, TCF7L2, RBM17, TRA2B, TUBB, ARHGAP12, VIPAS39, MSL2, NRF1, SFXN3, USP16, OGFR, TPR, NOP2, SRSF11, CSE1L, DNAJC4, WRNIP1, NUP93, SACK1F, GTF2F1, HID1, MTHFD1L, PRDX3, CEP135, FAM76B, HSF1, HSP90B1, PSMA5, JMJD1C, NUMA1, CCDC43, SLK, GPRC5A, TRIM56, PI4K2B, RAD18, DOCK1, ATG2B, PLCD3, PPM1D, SNW1, INO80B, METTL3, CDK17, PKN2, STRN3, PNN, ARID4B, BUD13, RAF1, CLASRP, USO1, SLIRP, RRP15, MLXIP, AP1AR, MRTFB, FOXJ2, TNRC18, SCYL2, VPS13D, PSIP1, HDAC4, ADAR, RNF123, ATP13A3, CENPA, METTL1, EPN1, GTF3C2, POLR1F, NOS1AP, SIN3A, OSBP, MLLT10, EPS8L2, HNRNPLL, LRFN1, SRP72, PRKAR2A, PHKA2, TRIM25, UNK, MT-ATP8, SCAF11, CLIP2, TMEM160, PXN, ATG9A, MYO9B, PPP1R18, LAS1L, FUBP1, CLUH, USP24, RIC8A, TASOR, SKI, TRAF2, UCKL1, TERF2, TGIF1, ZC3H11A, ANKZF1, FOXJ3, SNRPF, TNRC6A, USP6NL, ATP7A, RBM12, NCBP3, DOCK6, CBX8, DCDC1, PTK7, MARK2, DDX10, SLC39A10, RBBP8, PDCL, BET1, EIF4A3, HSP90AA1, TTF1, RPP30, PSMD11, NKRF, BRD3, DHX9, OSBPL8, RFC1, TJP2, LATS1, DSG2, EHBP1L1, CTNNBL1, SORBS3, RRBP1, TANC2, KRT18, EPN2, NFIA, SSX2IP, RAB11FIP5, DMAP1, ATP2B1, NIPBL, VPS13B, SNIP1, MBP, MAP1A, CFAP97, SAMD4B, SGTA, HDGF, ITGB4, ANKRD27, MSL1, CANX, TMEM94, FBL, SGPP1, THAP7, CLASP2, PRKD2, MCM3, PABIR2, IBTK, JPT1, TAF12, MICAL3, XRCC1, PKP4, RING1, DNAJC9, LARP4, NACC1, FBRSL1, TRIM11, SMARCA1, PPP4R3A, CCNL2, NAB1, PCBP2, VDAC3, RPL27, FARP2, NUP98, LRBA, BRD9, CNOT3, SYCP2, RND1, NEURL4, RBM6, ARFGAP1, PGRMC1, BNIP2, YY1, PRKCD, AIFM1, SVIL, TRIM28, RRP1B, BABAM1, CCDC97, YES1, REEP3, KHDRBS1, XPO6, CAMSAP2, PA2G4, PPP2R5D, TFRC, PTDSS1, TOP1, NUP153, DTL, CRK, PFKFB3, NAF1, CDCA2, PDPK1, SEC24B, FAM117A, NOLC1, FEN1, UBE4B, RPS6KA3, PHACTR4, NUP188, PRPF40A, EIF3G, SLTM, DCAF10, ATAD3A, POLD3, KLC4, RBM25, RALGAPB, ATRX, ARHGEF16, MCC, LPIN2, CABLES2, PHF6, POLA2, YTHDC1, RETREG2, ASAP1, PFKP, NEXN, DNPH1, FTSJ1, SEMA4B, DDB2, MAP1S, PHIP, MECP2, CCAR1, PRKAB2, ASCC2, NHERF2, TJP3, BCR, MDN1, RPL24, BAD, CHD2, PAK1IP1, WDTC1, DTX3L, RNF31, DTD1, HMGXB4, PHLDB2, PRCC, SLC1A5, NCAPH2, TNRC6C, PRKDC, TCEA1, UTP3, HEATR3, PEA15, PDS5B, TRPT1, GGA3, HNRNPF, MTCL1, SH3BP5L, PSMF1, ABCC1, CDC42BPA, NEK9, CWC25, NFRKB, SAP130, NCOA5, HPS5, MAP7D1, DHX30, DDX51, CNNM3, SIPA1L3, ERICH1, DDX55, TAF7, ATP6V0A2, WDR75, SRFBP1, SLC39A6, LRCH1, ZFP36, PHB1, KIF1C, CCDC85C, KIF5B, RPS13, FBXL20, CLK3, ZCCHC8, ILK, ILKAP, CARMIL2, PPP1R13L, HSPD1, USP7, HABP4, EEFSEC, CDC40, CTNND1, CXADR, CPOX, VPS28, SLC3A2, DVL3, SON, RPL27A, PTPRK, PLK1, G6PD, ARHGAP26, PKP2, SOWAHB, PTPN3, CLIP1, ENO1, LIN54, ARFGEF3, SPECC1L, TIMM8A, FAM91A1, SLCO4A1, TLN2, PAFAH1B2, HS1BP3, NPM1, HSPA4, CDR2L, F2RL1, BSG, TMEM115, MGA, MTBP, S100A16, USP10, HSPB1, NOTCH3, CDK10, TOR1AIP1, TOPORS, CNKSR1, ABCC2, IMPDH2, KAT8, ZBTB40, PTPN1, MSX2, BRD1, NUFIP2, SNX2, EPRS1, ESRP1, MTMR12, IGF2BP2, KIF1B, LAD1, KPNA4, PSME4, GATAD2A, GON4L, NAMPT, CRTC2, RAP1GAP2, CBLC, STX18, R3HDM2, CHTF18, DSCC1, DNAAF5, CALU, CCNL1, METAP2, MAD1L1, INTS10, MIA3, NSRP1, TSSC4, CTU2, DIP2B, TGFB1I1, AHNAK, HEATR1, RPL28, PI4KB, ZRANB2, PDZD8, TK1, CTSB, PRRC2B, URI1, DYRK1A, ZNF639, H4C1, CLTC, LSM14A, TNRC6B, RPL22L1, FASTKD4, MMP15, LRWD1, JCAD, CBL, EPHB4, G3BP1, RPS6KC1, SCML2, DENND5B, MAPT, RNH1, EVA1A, PJA1, CRYBG3, ZNF687, STMN1, RANBP9, RUNDC1, DHCR7, PRKCG, PBX2, RASAL2, CARS1, CSTF2, THOC1, GPALPP1, CDC37L1, AATF, IQGAP1, EIF5B, WDR7, PRKAR1A, KIF20A, DKC1, NCAPD2, PROSER2, BYSL, BAIAP2L1, PNPLA6, EIF4G3, RALGAPA1, BCL2L12, RALY, REEP4, CROCC, SUPT5H, BDP1, MICALL2, VDAC2, PACS1, MARF1, SNRNP200, SRSF9, C1orf226, SH3KBP1, UBN2, RPRD2, SOCS6, TAF3, SYNRG, BCL10, SETDB1, SH3PXD2B, NR2F6, UBXN1, PI4K2A, DCTN2, PRDX1, ZNF462, E2F8, RHBDD2, HMGB1, ZMYM4, ZPR1, SNRNP70, ARHGAP35, TAOK1, GORASP1, NECTIN1, EIF2A, SSB, MPZL1, ESYT1, CLNS1A, TRA2A, SUFU, NDRG1, ACD, SF3B1, TPD52L1, UBA1, SRPK1, PARP1, GPHN, HNRNPL, RAI1, MCM2, NUP155, PCNP, UTP14A, NOP56, DNAJB6, ADAM17, NUP35, TXLNG, PBRM1, UGDH, RSRC2, RPL26, RLF, SMG8, IKBKG, HCFC1, RPTOR, NAA15, GSS, SPAG9, TANK, GBF1, PPP6R1, SEC62, TOMM70, SMPD4, RIPOR1, SF1, PPP1R35, SRSF3, ZNF638, BRIP1, EP400, SPECC1, CAST, LSR, CLPTM1, DLG5, PRRC2A, MED14, WRAP53, NCOA3, SLC38A3, SPIRE1, MKI67, ZFHX3, TRIM72, EHD2, PPP2R1A, DNMBP, N4BP2, ARPP19, LIN37, DCP1A, CCNT2, WDR62, CHD4, NAP1L4, SLC20A2, IRS2, MAPK14, YBX3, SIPA1, MYO1C, MICALL1, IRF2BP1, SNRPD2, TOE1, LRPPRC, STK4, GEMIN5, SMC4, DOCK5, LIMA1, TNPO1, U2AF2, ATF7IP, DCAF1, SASH1, ZNF512B, STRN, LUC7L2, KLC3, UPF1, UNC45A, PXYLP1, BCAR1, RPS3, FYTTD1, NEDD4L, CLK1, ERGIC3, RPS6KB2, NFIC, ZFP36L2, ATG16L1, MAP3K9, ZC3H7A, SHC1, LTBP4, EIF4EBP2, SACK1G, ARFGEF2, ZNHIT3, SH2D3A, HELZ2, STIM1, TRMT2A, BCL9L, NADK, LARP7, SLC4A1AP, THEM4, RBM12B, LIN52, MLXIPL, SIPA1L1, DMXL1, RPS6, ZNHIT6, SUPT16H, LRRFIP2, KIF5C, MEF2A, DYNC1LI1, MATR3, UNG, MAVS, TP53BP2, ASXL1, HNRNPK, NOP14, RAD9A, SKA3, SMARCD2, LEMD3, PCNA, ERCC6L, SMAD2, CUEDC2, ANKRD17, SSH3, HAPSTR1, ZNF280D, SRSF8, PLEKHA6, CDK11A, BCL9, GEMIN7, NRBF2, PWWP2A, SNX3, SSBP3, CSPP1, MED13L, MTX3, SRPK2, EI24, DPYSL2, TRRAP, RPS15A, HARS2, RIN1, RFX7, ERBB2, PPFIBP1, SOX9, AJUBA, BRD4, HP1BP3, LMNB1, MAST2, HNRNPA0, ARHGEF18, KAT7, RPL14, FAM171A2, MRPS18B, GOLGA4, INTS13, PNISR, ZNF579, RPL17, ZNF609, USP32, CARHSP1, CPSF7, ANLN, PSPC1, AIMP2, RPS7, MAML1, SNX12, RREB1, PNPLA2, TMEM51, CCDC71L, FAAP100, RC3H2, HIRIP3, RRAGC, SLC38A2, MAPK1IP1L, CIAPIN1, RTN4, VWA7, CDK12, EPB41L1, PTPN2, RBM10, STK24, NMNAT1, TACC3, ZNF428, SETD2, PPFIA1, ACIN1, H1-4, KSR1, MCM4, FAM117B, ABL1, SETD1A, C1orf35, MYPOP, ZNF655, ALS2, PLA2G4A, PRR5, RIPK2, FOXO3, FAM193A, SFSWAP, MGRN1, SRSF1, FAT1, STRIP1, NUP160, ALDH18A1, APOB, RPL7, ANKRD13D, FTSJ3, HNRNPA1, TCP1, ACSS2, PGRMC2, TELO2, CAAP1, SUB1, SEC61B, SCAP, BCAS3, YTHDF2, ENAH, PCYT1A, MTA1, PFAS, ORC6, EHD1, TERF2IP, CTIF, AGGF1, ELAC2, FYCO1, CDC23, PALLD, RHBDF2, RTN3, CASC3, KANSL1, STK26, CDC6, PCM1, SCNM1, MACROH2A1, RPS6KA1, ATP1A1, YBX1, BRCA2, CHMP7, TFDP1, OSBPL11, MYBBP1A, MAP4K2, RAD23A, HELZ, EIF2B5, PAICS, ZFYVE19, CDC5L, WBP11, PAF1, LDHA, RBM34, STK11IP, EPHA2, UQCR10, INPP5J, MYCBP, EIF3J, GIGYF1, CTR9, RERE, SART1, RB1CC1, PAK1, PABIR1, TPI1, TFAM, INTS3, ANAPC2, ANXA2, CEP43, H1-2, CTPS1, FMNL2, FLVCR1, NUP107, MAP4K4, SPIN1, EIF4EBP1, ZFC3H1, CAVIN3, LRRFIP1, TPD52L2, EIF4G2, CHAMP1, VAPA, WDR3, CMAS, TASOR2, RHBDD1, EPS8L1, ARFIP1, PTDSS2, PRKCI, RANBP1, RPUSD1, SLC35E4, PRKAR1B, RPS6KA4, CDS2, MED1, ZYX, STK10, GAB1, ZNF408, SH3BP1, EPB41L2, FNBP1L, RPP38, FAM120A, SLC4A2, MIER1, MEAF6, NOL3, MCMBP, KDM1A, EAF1, EHMT2, AP3B1, SLAIN2, GORASP2, NHSL1, AGPS, YTHDF1, NFKB1, SF3B3, GAPVD1, RPL5, SP6, REST, VWA5B2, ZBTB3, PABPN1, PLEKHN1, MARCKSL1, INSR, ACAP2, POLDIP2, MAPK8IP3, PRKAR2B, CHLSN, HASPIN, RIOK2, EDN3, SKIC2, PTOV1, WIPF2, VPS26A, SAXO6, DNMT1, SUMO1, NELFB, EMD, DNAJC5, CNOT2, CARMIL1, PPP6R3, AKIRIN1, MTCL2, NAT16, SURF2, PGAM1, TRIM24, FARP1, POU2F1, RAPGEF6, BAIAP2, SLC4A7, EPS15, GPRIN1, SLC25A20, GATAD2B, SSH1, EEPD1, MTPAP, RCN1, ITSN2, NMT1, FBXO4, RSBN1L, SH2B3, FNBP1, AKT1S1, RPL18A, GANAB, RBM22, CBX3, PDE4A, C1orf198, SLC19A1, LMNA, ARHGAP29, XPO1, PIP4P1, BLTP1, CPD, ZDHHC5, NEDD1, USP14, AKAP8, PARG, FNDC3A, SLC25A5, PACSIN3, CAVIN1, RABEP2, TMEM245, PRKCH, C19orf33, TCOF1, GPN1, ASF1B, BBX, GRPEL1, NHS, STUB1, CCDC6, ATAD2B, AKAP13, RPS20, ARHGEF7, DSP, TRIP11, MTMR6, NONO, SMG7, RSL1D1, EIF4ENIF1, TET2, PRR14, MTMR3, TAF6, MOV10, CCDC88C, ESYT2, NHSL3, CHMP2B, XRCC5, CYB5B, KMT2D, ARHGEF35, PRKRA, PTMA, SNX15, FOXC1, MOCS3, PTPN6, CFL1, ATAD2, ASH2L, HDGFL2, CPNE3, SCYL1, TOP2B, APC, SDE2, RABEP1, ZNF185, EML4, CHEK1, UIMC1, TMF1, ANKS1A, APBB2, MACF1, GPRC5C, ARHGEF10, MDC1, ZBTB10, POLR1G, MARK3, EEF2, SENP1, IWS1, IRF2BPL, EIF4B, SH3GL1, SH2D5, SRSF10, THOP1, LCOR, DDX42, PUM2, STK11, EIF2AK4, MAP1B, MACIR, SHANK2, CCDC73, NOTCH2, REPIN1, WDR33, GSE1, MPRIP, RLIM, CSRP1, PDLIM2, ATP5F1A, CAPZA1, ARHGAP5, TIMELESS, CAPN2, DCAF12, OTUD4, BAG3, TMCC2, LRATD2, PTPN12, RAB11FIP1, SLC16A3, PPP1CA, IFT43, CDK13, APEH, ROCK2, RPGR, UFD1, ATXN2, TACC2, DBN1, RBL1, ZC3H13, SLC44A2, SP3, PHF8, NCAPH, BUB1, CCNK, ATXN1L, RAPH1, PPP4R2, SENP3, PRPSAP1, SPRY4, GTF3C1, SIK3, YRDC, DLGAP4, CCAR2, NIBAN2, NEK4, PEBP1, NUMBL, VGLL4, KIFBP, ABI2, AP2B1, TSEN2, SH2D4A, PGM1, HDAC2, MTDH, PAK2, CAP1, VCL, RPL18, ZNF592, PAPOLA, IQGAP3, FOXK1, DOK6, SHTN1, ARL6IP4, MTFR1L, MTUS1, MINK1, DDX1, RPAIN, ATXN2L, SART3, HSPH1, RPUSD2, ABO, PLEKHG3, AMH, TTC7A, CASKIN2, SNAPC4, AAAS, MAPKAP1, SLC38A1, MED9, CEP350, PRKAA1, TUFM, BRD2, AMFR, CHAF1A, EPPK1, ZRSR2, PBK, SYAP1, RCOR2, TRIP12, ARK2N, ARHGDIA, MYH9, MYCBP2, CUL4A, RAN, SYNJ1, SLC9A1, EEF1G, LAT2, YJU2B, LRCH4, TSLIG2, FANCI, DPH1, HNRNPD, WDR70, M1AP, KPNA1, ADSL, NCKIPSD, ZNF106, NMT2, MSX1, ARHGAP21, SCAF8, CDYL, TLK1, MAPK1, STXBP5, PML, ARHGAP17, SAMHD1, AHNAK2, EIF3B, RCC1, PHF3, PPM1J, FHIP1B, SHB, CEP192, PYGO2, HNRNPUL1, MED12, ZNF280C, NAPRT, XPC, NSUN2, HNRNPA3, PER1, MSH6, BEGAIN, SMARCA5, PPHLN1, NDRG2, MAP2, SDCBP, CBX6, KLC1, SMARCAD1, CDCA5, PDE12, HNRNPA2B1, ARID5B, CIRSR, FZD6, ATXN7L1, SSBP1, SF3A1, MAPK3, ZNF740, PRR12, MYOF, MFF, SBF1, PLEKHA3, TRIM33, SRSF2, TIAM1, FXR2, EIF3A, VRK3, WTAP, VIRMA, HADHB, GAS2L1, MAP4, BCL6, PALM2AKAP2, ZC3H18, PNKP, ACLY, INPPL1, COPA, KLHDC4, MCM3AP, MKRN2, UBAC1, CDAN1, LIMD1, HELLS, RPL23, HNRNPR, IQSEC1, MSANTD3, CCNYL1, C2CD5, RPS23, TBC1D10B, ATRIP, PHLDB1, PPP2R5A, PTPRU, NHERF1, DCAF5, EIF4G1, KIAA1217, AAK1, DENND4C, MEPCE, ADAM9, RBBP6, CIC, ADNP, TCF25, GDI2, PLEKHA5, PRDX6, MAPKAPK3, EZH2, HMGN1, CAV2, SUDS3, PDCD6IP, NUP58, EXO1, AP3D1, SYNPO, FXR1, LARP1, SNAP23, TGOLN2, NAB2, PCDH1, DNM1L, CCNY, PIK3C2A, FNDC3B, MARVELD2, GSR, FLNB, SAMD1, PHRF1, REXO1, CCNE1, ARGLU1, TRIP6, TFIP11, GTSE1, MARCKS, NFIL3, TRAFD1, PELP1, NELFE, KIAA0930, TBX3, DNASE2, SMARCA2, ZNF513, BICD2, API5, PHF12, ZMYND8, NOP58, GIGYF2, RER1, SLC35B2, LARP4B, PDAP1, PLCG1, ZNF326, TOM1, OSBPL3, RPL32, RPL7L1, ARFGEF1, HNRNPC, PALS1, IFIH1, PCBP1, LIG1, GPATCH2L, LYN, BOD1L1, SHROOM2, FBXL19, FOSL1, BPTF, TRIP10, GPBP1L1, FAM53C, FNTB, GTF3C3, NAV1, CLPX, KIDINS220, RACGAP1, GPC1, RD3, YTHDC2, SETX, RBMX, DDX24, PIAS1, FLNA, MBOAT7, LSM12, MVD, CCP110, RNF169, PRPF4, CSNK1E, GAREM1, CC2D1A, NCBP1, DHX29, ZFP91, CCT3, GSK3B, RPL13, DOT1L, KRI1, CDCP1, PURA, EPB41L5, RPL9, SEC23IP, SRSF7, TANC1, EDC4, OCIAD1, ERCC5, USP15, QSOX2, ENOX2, RIF1, CHD5, ANKRD11, HDLBP, CLN3, RPL31, NUP88, NUP133, SPEN, PFKFB2, KMT2A, ABI1, DEK, LUZP1, CGN, EFHD2, DFFA, DDX5, R3HCC1, KHNYN, ETV3, HOMEZ, POLR2A, PDE7A, MFAP1, ZFR, SMCHD1, USP8, DAB2IP, TENT4B, EMSY, SOS1, RPS29, IRS1, NIFK, GTPBP1, DOCK9, SMC5, PARP4, KIAA1671, SDAD1, CDK11B, BACC1, PDS5A, LLGL2, FNBP4, TPX2, DDX39B, CRIP2, THRAP3, SNTB2, DCAF6, HCCS, IRF2BP2, PCIF1, RPL4, FKBP3, RBM39, PLCB3, OCLN, NES, MEX3C, U2SURP, VAPB, SAP30BP, IPO9, TLE3, CDK16, POLR3E, NUP50, INTS5, CHD8, SLC16A1, ALKBH5, IFT54, PEX19, SP1, FLNC, PLEC, KDM2B, COIL, PAXX, LEO1, ATAD1, PATJ, KDM3A, PTBP1, EIF2B4, RPS11, STK3, TRIM47, CRKL, BAZ2A, TXLNA, MELK, PKMYT1, FAF2, EFR3A, PRPSAP2, VPS50, PDLIM5, TP53BP1, MED13, NMD3, PSMD2, SEC16A, ANAPC1, NAT10, ABLIM1, TMPO, FKBP15, ARFGAP2, MICAL1, DAB2, PHF23, ABCF1, NCAPG, CTTN, DLG1, IFT38, GAPDH, REXO4, DDX21, PRPF40B, BCLAF1, ARHGEF19, NRBP1, AKAP12, PDIA4, CEP170B, KNL1, TCF20, TBC1D5, MIEF1, PCF11, SPINDOC, ARHGAP8, COPB2, VCPIP1, PEX14, PALD1, VDAC1, FAM53B, DGCR8, ARHGAP1, PRIM1, MTMR1, NUP85, SCAF4, SACK1H, OFD1, HAT1, BCL7C, RB1, CDK1, TMEM201, PRPF3, UTP20, ATN1, TMX1, UBAP2L, ZZZ3, FOSL2, NUCKS1, HNRNPU, TTYH3, HACD3, YAP1, NEMF, JUNB, SPTAN1, CNOT12, PPP1R12A, RETREG3, GMPS, SIRT6, INCENP, GPATCH8, MAP7, ALDOA, CEP55, PRKCA, PGM2L1, HAX1, CTNNA1, SMN1, NFX1, POLA1, DCBLD2, CFL2, SLX4, GTF2I, FRMD6, MON1A, RPS6KB1, CREBBP, NQO1, CLSPN, EBAG9, ST13, RNPS1, TJP1, SYMPK, HAUS6, STAU2, NFATC2IP, DOCK7, ELK3, USP9X, MISP, ZNF691, ANKRD28, ERRFI1, NUCLEOLIN, SUPT20H, PPP1R12C, CBY1, CSNK2B, HMGA1, HNRNPH1, C12orf43, WNK1, INTS12, MBD1, ULK1, CEP95, MNAT1, HNRNPM, TNIK, CPSF2, TRMT1L, CGNL1, ELAVL1, SFPQ, VRK1, SAAL1, EFNB2, SLC26A6, MOB1A, HDAC1, MAPRE1, SLC2A1, ANKLE2, RBM33, MED19, STRIP2, MPHOSPH8, FLYWCH2, CD44, CEP131, ZNF532, LAMTOR1, ZNF574, MVP, AFF1, TRIOBP, MYO18A, ZMYM3, NBN, PSME2, SCD, EXPH5, RMI1, ZC3H8, PDCD5, LRCH3, ICE1, AKAP11, TPD52, GIMAP8, SRRM2, BRAF, PHC2, DNAJC2, PHF21A, DIDO1, NELL1, AKAP1, TBC1D9B, UBR1, DHX16, IPO7, MOCS2, RECQL5, SNAPIN, KIF21A, AEBP2, TRIO, PKM, RPS27, ZC3HC1, ZFAND5, TYRO3, CLASP1, STAU1, SND1, AFF4, CDT1, RAVER1, CPSF1, FANCE, ITPR3, R3HDM1, UBAP1, TCF3, ORC1, MYH14, TRAM1, RCOR1, HTATSF1, SAE1, FASN, DNTTIP2, ARHGEF12, MIA2, PGM3, CAMSAP1, ARHGEF17, PAK4, SAR1A, DDX20, ARID1A, CLDN12, MORC2, GARIN2, MYO6, PFKM, EPHA1, CAMK2G, GFPT1, SH3RF1, RRM2, DHX8, POP1, DSTN, MCRIP1, RBM15, LMNB2, DYRK2, HADHA, MRPS5, RFX2, TMEM230, MED26, RAD23B, MED24, MTHFD2, IARS1, TDRD7, SRRM1, RANBP2, PDE8A, ANTXR1, ANKHD1, TENT2, YEATS2, INTS1, INPP5F, CSTF3, TBCK, FAF1, BAP1, STIM2, WDCP, PSMD1, CASP7, EPN3, ZNF316, CTDP1, ABL2, ORC2, BIN1, GRK2, GYS1, REPS1, SP110, RIOK1, PTMS, TBC1D22A, BAG6, MXRA7, BLTP2, PARN, TSC2, MIDEAS, EPS8, TMEM209, DOP1B, BRIX1, THOC2, ARHGEF2, CLINT1, LASP1, DSN1, DIS3L2, NUMB, ZBTB21, BCL7B, ERF, EPS15L1, PTPN23, PANK2, RPL3, SMARCC1, MTOR, PGM2, GCN1, ITPRID2, MAGED2, DENND1A, WASHC4, SLC12A7, DAXX, TTC33, ARVCF, CDR2, PIK3R2, TRMT1, RAB10, HSP90AB1, SZRD1, SPEG, SRCAP, AP2A1, PPIG, SLC20A1, MLLT6, C10orf120, CEP170, PDCD4, KRR1, RBM5, SUGP2, JPH1, CD93, CDK7, DDX54, PHKA1, ILRUN, CETN2, CAD, SLBP, PALM3, FHOD1, DDX47, ARHGAP10, HMGCS1, SMARCA4, FARSA, MLF2, EXOSC2, SUZ12, SFMBT1, RSF1, FUBP3, TOX4, NOB1, EIF2S2, CCDC14, MSL3, KPNA6, C1orf52, ILF3, SAC3D1, ZBTB7A, THUMPD1, CUX1, FAM114A1, NKAP, GTF3C4, MET, CNOT4, ARID3A, BRAP, ARHGEF11, PRAG1, SQSTM1, BRAT1, CHD7, CTTNBP2NL, TRMT13, ADD3, RFC2, ZBTB48, TSNAX, SLC25A3, CTSZ, FIP1L1, DNAJA1, TMEM40, SET, C9orf78, SCRIB, SURF6, FDX1, SRSF6, PKN1, MAP2K2, RRAS2, CDC42EP4, EGFR, NCBP2, SYNE2, WAPL, CDCA3, OGA, OTUD5, RAMAC, BRF2, C19orf47, UBE2O, RALGPS2, UBE2J1, CERT1, SNRK, GIT1, SP100, AHCTF1, RTKN, TMCC1, N4BP1, LARP1B, KANK2, RBM4, PAXBP1, KIAA1143, XRN2, ACACA, IMMT, MCM9, RRP7A, PRP4K, LYSMD2, SMARCC2, XRCC6, SIRT1, RPS3A, RPRD1B, ERAL1, NELFA, SCAF1, PARD3, DBF4, WDHD1, FCHO2, SYK, CHAF1B, PRKAB1, NAA10, TAOK3, TAOK2, TNS3, RBM23, OSBPL5, TRIM3, UCK1, HERC1, ZBTB17, WDR20
Column: mmc3.xlsx-2_Phosphoproteome_data_GSK3α-Gene_names
Caption: Supplemental Table S3

Paper: PMC10196724 (part 2 of 4)
